Paper: PMC6061130
Gene lists read by software from the paper's tables and supplementary files (Rummagene). Names were converted to human gene symbols, whatever the organism studied; row order is not kept.

Column: 10571_2018_Article_587.nxml--Loci
Caption: clear distinction in clinical symptoms or pathological signs from familial forms (Kalinderi et al. **2**)  GWAS meta-analyses results of the PDGene database in the populations of European descentSNCA [− 19139 bp]TMEM175STK39 [+ 24494 bp]TMEM229BLRRK2BCKDKMIR4697 [− 3032 bp]INPP5FRIT2GCH1SIPA1L2TMPRSS9 [− 26450 bp]
Genes (18): ATP13A2 LRRK2 PLA2G6 DNAJC6 EIF4G1 PINK1 SNCA CHCHD2 UCHL1 PRKN DNAJC13 SYNJ1 HTRA2 FBXO7 VPS35 GIGYF2 VPS13C PARK7
